Paper: PMC2636827
Gene lists read by software from the paper's tables and supplementary files (Rummagene). Names were converted to human gene symbols, whatever the organism studied; row order is not kept.

Column: 1471-2164-10-32.nxml--Gene_Symbol
Caption: characteristics, we retrieved the ten genes most strongly correlated with the first axis (Table **2**)  Single data set: Genes strongly correlating with gliobastomaS100A11ANXA2CLIC1HEXBMRC2FRYPHYHIPLCLASP2GLUD1MAPT
Genes (10): MAPT ANXA2 MRC2 HEXB GLUD1 S100A11 CLIC1 FRY PHYHIPL CLASP2
